Gene lists read by software from the paper's tables and supplementary files (Rummagene). Names were converted to human gene symbols, whatever the organism studied; row order is not kept.

Genes (23): UBA52, TP53, GSR, PRDM10, AKT1, EGF, ACLY, ACACA, ALB, INS, EGFR, CAT, DECR1, GAPDH, ACACB, SRC, MYC, HSP90AA1, MAPK1, TXN, JUN, TOP2A, POTEF
Column: GHFBB-11-343.nxml--Display_name
Caption: hub-bottlenecks between chronic gastritis and gastric carcinoma based were identified and tabulated in the **table 3**  The common hub-bottlenecks (H-Bs), hubs (12), and bottlenecks (Bs) between chronic gastritis and gastric carcinoma are presented as red color. The differential central nodes between the two studied diseases also are shown as uncolored genesGAPDHPRDM10TP53JUNAKT1EGFRMAPK1EGFDECR1MYCINSTOP2AACACAALBTXNACACBACLYCATSRCHSP90AA1POTEFGSRUBA52FOSVEGFACREB1IL6MAPK8CTNNB1AR

Genes (30): ACACB, AKT1, IL6, UBA52, SRC, GAPDH, MAPK1, CAT, FOS, EGF, POTEF, TOP2A, TXN, CTNNB1, JUN, TP53, PRDM10, CREB1, ACLY, MYC, EGFR, INS, HSP90AA1, ACACA, AR, VEGFA, GSR, ALB, DECR1, MAPK8
Column: GHFBB-11-343.nxml--Gene_name

Paper: PMC6204252
